Paper: PMC8449476
Gene lists read by software from the paper's tables and supplementary files (Rummagene). Names were converted to human gene symbols, whatever the organism studied; row order is not kept.

Column: 12935_2021_2209_MOESM1_ESM.docx-0-Gene_symbol
Caption: RNA was extracted from samples using the miRNeasy Mini-kit (#2**1**)  Additional file 1: Figure S1. (A) HCT116 and SW480 cells treated with DMSO, 5-AZA or TSA as indicated were subjected to qPCR analysis of LBX2-AS1 level. (B) HCT116 and SW480 cells transfected with si-Dicer or si-Control as indicated were subjected to r qPCR analysis of LBX2-AS1 level. (C)HCT116 and SW480 cells transfected with the indicated siRNA (si-METTL3, si-METTL14, si-WTAP, si-FTO, si-ALKBH5 or si-Control) were subjected to qPCR assay. (D)The m6A methylation level of Postion-1 and -2 in HCT116 and SW480 cells by m6A-qPCR. (E)HCT116 and SW480 cells transfected with the indicated siRNA (si- IGF2BP-1/-2/-3, si-YTHDF-1/-2/-3 or si-Control) were subjected to qPCR assay. For A-E mean ± s.e.m. were derived from n = 3 independent experiments ∗ P < 0.05; Student’s t-test. Figure S2. (A and B) LBX2-AS1 was predominantly located in the cytoplasm of HCT116 (A) and SW480 (B) cells. Mean ± s.e.m. were derived from n = 3 independent experiments. Figure S3. HCT116 and SW480 cells transfected with LV-AKT or LV-NC were subjected to qPCR assay. Mean ± s.e.m. were derived from n = 3 independent experiments ∗ P < 0.05; Student’s t-test. Table S1. Sequences of primers used in this study. Table S2. Target sequences of siRNAs or shRNAs used in this work
Genes (14): ALKBH5, FTO, METTL3, IGF2BP1, IGF2BP3, YTHDF3, ABCG2, YTHDF1, YTHDF2, WTAP, METTL14, GAPDH, IGF2BP2, AKT1
